Paper: PMC6090141 (part 1 of 2)
Source: Rummagene, which extracts columns of genes from supplementary tables. Genes are given as human symbols even where the study used another organism, and not in the table's order.

Column: Table_1.xls-CD_after_vs_before-ensembl
Caption: week 14 of VDZ therapy when compared with before initiation of VDZ therapy (Table **S1**)  CD Genes before and after VDZ  Click here for additional data file
Genes (633): ABHD17A, ACAN, ACAP3, ACBD6, ACCS, ACHE, ACKR3, ACSL1, ACTA1, ACTR3C, ACY1, ADAM12, ADAM15, ADAM23, ADAM32, ADAMTS12, ADAT3, ADD2, ADGRL4, AGFG1, AGT, AIDA, AIF1, AJM1, AK1, AK5, AKAP8L, ALS2CL, AMH, ANAPC2, ANGPT1, ANGPT2, ANKMY1, ANKRD18A, ANKRD36C, ANKS3, ANO7, ANO8, ANO9, ANP32A, ANP32E, AOPEP, AOX1, APOM, AQP9, ARCN1, ARF5, ARFGAP1, ARHGAP15, ARHGAP33, ARHGAP39, ARHGAP8, ARHGDIB, ARLN, ARRDC1, ASPG, ATAD3B, ATOX1, ATP13A4, ATP6V1B2, AZIN1, B3GNT3, BCAT1, BCCIP, BCL2A1, BEX5, BGN, BLOC1S2, BLVRA, BMP6, BRICD5, C18orf32, C19orf33, C1S, C1orf159, C21orf58, CACNA1A, CACNB1, CALCRL, CALHM6, CANX, CAPN10, CAPN15, CBLN4, CCN1, CCN4, CCR1, CCT8, CD36, CD48, CD53, CD69, CDHR1, CDK10, CEACAM1, CEACAM19, CELF3, CEMIP, CENPA, CENPT, CEP295NL, CETN2, CFAP410, CFAP44, CHI3L1, CHI3L2, CHN1, CIPC, CKAP2, CKM, CLASRP, CLBA1, CLCN6, CLDN23, CLEC5A, CMTM2, CNN3, COL12A1, COL1A2, COL3A1, COMP, CPA3, CPLX2, CPTP, CPXM1, CRABP2, CRACR2B, CRADD, CRAMP1, CREBZF, CRIP1, CRTAC1, CRYBB3, CRYBG2, CSF3, CSGALNACT1, CTHRC1, CTSC, CTSE, CTSH, CTSK, CTSO, CUL9, CXCL6, CXCL8, CXCL9, CXCR2, CYBB, CYP1B1, CYP26B1, CYP27B1, CYTIP, CYTL1, D2HGDH, DAB1, DAPP1, DBNDD2, DCN, DCST2, DDX11, DEFA3, DGAT2, DGKD, DIP2A, DLGAP5, DOC2A, DOCK6, DPF3, DPH3, DUS3L, E4F1, ECEL1, EGFL6, EGR3, EHD3, ELOVL5, EME2, ENGASE, EPHA10, ERF, ERH, EVA1A, EVI2B, EXD3, FAM193B, FAM221B, FAM229A, FAP, FASTK, FAT4, FBF1, FBRSL1, FBXL14, FBXL6, FBXL8, FBXO5, FBXO8, FBXO9, FCGR3B, FCRLA, FHIP1B, FHIP2B, FIBIN, FNDC1, FOXL1, FOXP3, FPR1, FPR2, FRG1, FRS3, FUT7, FXR1, G0S2, GALNT15, GAS1, GASK1B, GCH1, GET4, GFRA3, GGA1, GGT1, GIGYF1, GIMAP4, GIMAP7, GIMAP8, GIPR, GLI4, GLRA2, GLT8D2, GM2A, GMPPB, GOLGA8A, GPC2, GPR135, GPX7, GPX8, GSDMD, GSE1, GSTO1, GTPBP3, GUCY1A1, GUCY1B1, H4C11, HAVCR2, HEBP1, HECTD4, HES4, HIC2, HILPDA, HLA-DMB, HLA-DPA1, HLA-DPB1, HLA-DRA, HMGB2, HNRNPH2, HOXA4, HOXD8, HRCT1, HSD11B1, HSD3B1, HSF4, HTR1D, HTR3E, IFIT2, IFIT3, IGLL5, IL17A, IL1RN, IL6, IL7R, INHBA, INO80E, IQCN, IRF2, ISLR, ISM1, IZUMO4, JCHAIN, KCNJ15, KCTD13, KIF20A, KIFC2, KLHDC4, KLK3, KLRB1, KMO, KMT5C, KRT5, KRTAP13-2, KYNU, L1CAM, L3MBTL1, LAMP2, LAYN, LBP, LCN12, LCP1, LCP2, LEMD2, LENG8, LEPR, LGI4, LILRA2, LILRB4, LILRB5, LIN37, LMBRD1, LMNTD2, LMO4, LPAR4, LRCH4, LRFN2, LRFN4, LRP3, LRRC56, LRRK2, LSAMP, LSM12, LSM6, LTA4H, LTBP2, LTK, LUM, LYSMD2, MAMDC4, MAN2C1, MAP2K5, MAP3K10, MAPK1, MAPK7, MAPK8IP3, MATCAP1, MBD6, MC1R, MCF2L, MEDAG, MEFV, MEOX2, MGP, MIB2, MICAL3, MICALL2, MMADHC, MMD, MMP1, MMP13, MMP2, MMP3, MMRN1, MNDA, MOK, MORN1, MRFAP1, MROH6, MROH7, MTG1, MTNR1A, MUC4, MUC5B, MYH6, MYH7, MYL5, MYOCD, MZF1, N4BP3, NAA40, NAXD, NBPF3, NDUFA7, NDUFAF1, NEIL1, NELL1, NEURL4, NHERF4, NISCH, NME2, NMI, NMUR1, NOXA1, NPIPB15, NPIPB4, NPIPB5, NRBP2, NRCAM, NSMF, NT5C, NUDT5, NUDT9, NUMBL, NUP37, NXF3, OBI1, OLFML1, OLR1, OMD, OR8D4, OSBPL6, OSBPL7, OSBPL9, OSGEP, OSM, OSR2, OTUD3, P2RY2, P4HA1, P4HA3, PABPC1L, PAM16, PCDH19, PCDHA9, PCDHB7, PCSK4, PGAM1, PGD, PHLDA2, PHLDB1, PHLDB3, PHYKPL, PIDD1, PIGP, PILRB, PIR, PITPNM1, PKD1, PKP1, PLAGL1, PLEK, PLEKHG5, PLPP3, PLRG1, PLS3, PLXNA3, PLXNB1, PMFBP1, PNPLA7, POLD4, POLR2M, POMP, POPDC1, PPIL1, PPP1R12C, PPP2CA, PPP2R5B, PPT1, PRDX1, PRDX3, PROSER3, PRR7, PRRX1, PRSS22, PSAT1, PSMA5, PSMD5, PSMD9, PSMG2, PTGS2, PTHLH, PTPN21, PTPRZ1, PTX3, RAB38, RAB43, RAB5IF, RAB8B, RAD9A, RAN, RASSF7, RBM43, RECQL5, REG4, REXO1, RGCC, RGL3, RGS2, RHOT2, RHPN1, RILPL2, RNASE1, RNF130, RNF44, ROPN1L, RPL17, RSKR, RWDD2B, S100A12, S100A8, SACK1G, SAR1B, SAXO4, SEC31B, SELE, SELL, SELP, SENP3, SEPTIN12, SERPINE1, SFI1, SGCB, SGSM2, SGSM3, SH2B1, SH2D1A, SH2D6, SH3GLB2, SIRAL2, SKAP2, SLAMF8, SLC11A1, SLC13A1, SLC16A10, SLC16A2, SLC16A4, SLC22A4, SLC25A29, SLC28A1, SLC2A3, SLC35G2, SLC43A3, SLC6A7, SLC7A7, SLC9A6, SLCO1B3, SLFN11, SMIM5, SNAI1, SNAPC4, SNRPB2, SNX10, SOAT2, SOX10, SP140, SPATA21, SPCS2, SPEG, SPG21, SPG7, SPIRE2, SPP1, SPPL2B, SPSB3, SRGN, SRRM2, SSB, SSBP4, STAB1, STC2, SUCNR1, SUGP2, SULF1, SULT1C3, SUSD5, SV2A, SYPL1, SZT2, TAF1C, TCEAL7, TCIRG1, TDO2, TEKTIP1, TEPSIN, TESK2, TFAP2C, TGFB2, THBS2, TIFA, TLE2, TM2D3, TMEM14A, TMEM184A, TMEM200C, TMEM234, TMEM259, TMEM63C, TMEM71, TMEM86B, TNC, TNFAIP6, TNFRSF25, TNFSF13B, TOR4A, TP53I13, TPGS1, TRAPPC14, TRIM31, TRIM55, TRIM65, TRIM66, TRMT112, TSNARE1, TSPOAP1, TTF1, TTLL3, TUBGCP6, TUFT1, TWIST1, TYW3, UAP1L1, UBXN11, UCKL1, UVSSA, VCAM1, VMO1, VPS37B, VWA5B2, WBP1, WDCP, WDR27, WDR90, WFDC3, WFIKKN1, XIRP1, YJEFN3, YJU2B, YWHAB, ZBTB7B, ZDHHC8, ZFYVE27, ZFYVE28, ZGPAT, ZHX1-C8orf76, ZMIZ2, ZNF148, ZNF316, ZNF324B, ZNF335, ZNF513, ZNF517, ZNF628, ZNF692, ZNF785, ZNF804A, ZNF862, ZNF888

Column: Table_1.xls-CD_after_vs_before-hgnc_symbol
Caption: week 14 of VDZ therapy when compared with before initiation of VDZ therapy (Table **S1**)  CD Genes before and after VDZ  Click here for additional data file
Genes (643): ABHD17A, ACAN, ACAP3, ACCS, ACHE, ACKR3, ACSL1, ACTA1, ACTR3C, ACY1, ADAM12, ADAM15, ADAM23, ADAM32, ADAMTS12, ADAT3, ADD2, ADGRL4, AGFG1, AGT, AIDA, AIF1, AJM1, AK1, AK5, AKAP8L, ALS2CL, AMH, ANAPC2, ANGPT1, ANGPT2, ANKMY1, ANKRD18A, ANKRD36C, ANKS3, ANO7, ANO8, ANO9, ANP32A, ANP32E, AOPEP, AOX1, APOM, AQP9, ARCN1, ARF5, ARFGAP1, ARHGAP15, ARHGAP33, ARHGAP39, ARHGAP8, ARHGDIB, ARLN, ARRDC1, ASPG, ATAD3B, ATOX1, ATP13A4, ATP6V1B2, AZIN1, B3GNT3, BCAT1, BCCIP, BCL2A1, BEX5, BGN, BLOC1S2, BLVRA, BMP6, BRICD5, C18orf32, C19orf33, C1S, C1orf159, C21orf58, CACNA1A, CACNB1, CALCRL, CALHM6, CANX, CAPN10, CAPN15, CBLN4, CCL3, CCL3L1, CCN1, CCN4, CCR1, CCT8, CD36, CD48, CD53, CD69, CDHR1, CDK10, CEACAM1, CEACAM19, CELF3, CEMIP, CENPA, CENPT, CETN2, CFAP410, CFAP44, CHI3L1, CHI3L2, CHN1, CIPC, CKAP2, CKM, CLASRP, CLBA1, CLCN6, CLDN23, CLEC5A, CMTM2, CNN3, COL12A1, COL1A2, COL3A1, COMP, CPA3, CPLX2, CPTP, CPXM1, CRABP2, CRACR2B, CRADD, CRAMP1, CREBZF, CRIP1, CRTAC1, CRYBB3, CRYBG2, CSF3, CSGALNACT1, CTHRC1, CTSC, CTSE, CTSH, CTSK, CTSO, CUL9, CXCL6, CXCL8, CXCL9, CXCR2, CYBB, CYP1B1, CYP26B1, CYP27B1, CYTIP, CYTL1, D2HGDH, DAB1, DAPP1, DBNDD2, DCN, DCST2, DDX11, DEFA3, DGAT2, DGKD, DIP2A, DLGAP5, DOC2A, DOCK6, DPF3, DPH3, DUS3L, E4F1, ECEL1, EGFL6, EGR3, EHD3, ELOVL5, EME2, ENGASE, EPHA10, ERF, ERH, EVA1A, EVI2B, EXD3, FAM193B, FAM221B, FAM229A, FAP, FASTK, FAT4, FBF1, FBRSL1, FBXL14, FBXL6, FBXL8, FBXO5, FBXO8, FBXO9, FCGR3B, FCRLA, FHIP1B, FHIP2B, FIBIN, FNDC1, FOXL1, FOXP3, FPR1, FPR2, FRG1, FRS3, FUT7, FXR1, G0S2, GALNT15, GAS1, GASK1B, GCH1, GET4, GFRA3, GGA1, GGT1, GIGYF1, GIMAP4, GIMAP7, GIMAP8, GIPR, GLI4, GLRA2, GLT8D2, GM2A, GMPPB, GOLGA8A, GPC2, GPR135, GPX7, GPX8, GSDMD, GSE1, GSTO1, GTPBP3, GUCY1A1, GUCY1B1, H4C11, HAVCR2, HEBP1, HECTD4, HES4, HIC2, HILPDA, HLA-DMB, HLA-DPA1, HLA-DPB1, HLA-DRA, HMGB2, HNRNPH2, HNRNPU, HOXA4, HOXD8, HRCT1, HSD11B1, HSD3B1, HSF4, HTR1D, HTR3E, IFIT2, IFIT3, IGLL5, IL17A, IL1RN, IL6, IL7R, INHBA, INO80E, IQCN, IRF2, ISLR, ISM1, IZUMO4, JCHAIN, KCNJ15, KCTD13, KIF20A, KIFC2, KLHDC4, KLK3, KLRB1, KMO, KMT5C, KRT5, KRTAP13-2, KYNU, L1CAM, L3MBTL1, LAMP2, LAYN, LBP, LCN12, LCP1, LCP2, LEMD2, LENG8, LEPR, LGI4, LILRA2, LILRA3, LILRB4, LILRB5, LIN37, LMBRD1, LMNTD2, LMO4, LPAR4, LRCH4, LRFN2, LRFN4, LRP3, LRRC56, LRRK2, LSAMP, LSM12, LSM6, LTA4H, LTBP2, LTK, LUM, LYSMD2, MAMDC4, MAN2C1, MAP2K5, MAP3K10, MAPK1, MAPK7, MAPK8IP3, MATCAP1, MBD6, MC1R, MCF2L, MEDAG, MEFV, MEOX2, MGP, MIB2, MICAL3, MICALL2, MMADHC, MMD, MMP1, MMP12, MMP13, MMP2, MMP3, MMRN1, MNDA, MOK, MORN1, MRFAP1, MROH6, MROH7, MT-ND1, MTG1, MTNR1A, MUC4, MUC5B, MYH6, MYH7, MYL5, MYO18A, MYO19, MYOCD, MZF1, N4BP3, NAA40, NAXD, NBPF3, NDUFA7, NDUFAF1, NEIL1, NELL1, NEURL4, NHERF4, NISCH, NME1-NME2, NMI, NMUR1, NOXA1, NPEPL1, NPIPB15, NPIPB3, NPIPB4, NPIPB5, NRBP2, NRCAM, NSMF, NT5C, NUDT5, NUDT9, NUMBL, NUP37, NXF3, OBI1, OLFML1, OLR1, OMD, OR8D4, OSBPL6, OSBPL7, OSBPL9, OSGEP, OSM, OSR2, OTUD3, P2RY2, P4HA1, P4HA3, PABPC1L, PAM16, PCDH19, PCDHA9, PCDHB7, PCSK4, PGAM1, PGD, PHLDA2, PHLDB1, PHLDB3, PHYKPL, PIDD1, PIGP, PILRB, PIR, PITPNM1, PKD1, PKP1, PLAGL1, PLEK, PLEKHG5, PLPP3, PLRG1, PLS3, PLXNA3, PLXNB1, PMFBP1, PNPLA7, POLD4, POLR2M, POMP, POPDC1, PPIL1, PPP1R12C, PPP2CA, PPP2R5B, PPT1, PRDX1, PRDX3, PRICKLE4, PROSER3, PRR7, PRRX1, PRSS22, PSAT1, PSMA5, PSMD5, PSMD9, PSMG2, PTGS2, PTHLH, PTPN21, PTPRZ1, PTX3, RAB38, RAB43, RAB5IF, RAB8B, RAD9A, RAN, RASSF7, RBM43, RECQL5, REG4, REXO1, RGCC, RGL3, RGS2, RHOT2, RHPN1, RILPL2, RNASE1, RNF130, RNF44, ROPN1L, RPL17, RWDD2B, S100A12, S100A8, SACK1G, SAR1B, SAXO4, SEC22B, SEC31B, SELE, SELL, SELP, SENP3, SEPTIN12, SERPINE1, SFI1, SGCB, SGSM2, SGSM3, SH2B1, SH2D1A, SH2D6, SH3GLB2, SIRAL2, SKAP2, SLAMF8, SLC11A1, SLC13A1, SLC16A10, SLC16A2, SLC16A4, SLC22A4, SLC25A29, SLC28A1, SLC2A3, SLC35G2, SLC43A3, SLC6A7, SLC7A7, SLC9A6, SLCO1B3, SLFN11, SMIM5, SNAI1, SNAPC4, SNRPB2, SNX10, SOAT2, SOX10, SP140, SPATA21, SPCS2, SPEG, SPG21, SPG7, SPIRE2, SPP1, SPPL2B, SPSB3, SRCIN1, SRGN, SRRM2, SSB, SSBP4, STAB1, STC2, SUCNR1, SUGP2, SULF1, SULT1C3, SUSD5, SV2A, SYPL1, SZT2, TAF1C, TCEAL7, TCIRG1, TDO2, TEKTIP1, TEPSIN, TESK2, TFAP2C, TGFB2, THBS2, TIFA, TLE2, TM2D3, TMEM14A, TMEM184A, TMEM200C, TMEM234, TMEM259, TMEM63C, TMEM71, TMEM86B, TNC, TNFAIP6, TNFRSF25, TNFSF13B, TOR4A, TP53I13, TPGS1, TRAPPC14, TRIM31, TRIM55, TRIM65, TRIM66, TRMT112, TSNARE1, TSPOAP1, TTF1, TTLL3, TUBGCP6, TUFT1, TWIST1, TYW3, UAP1L1, UBXN11, UCKL1, UVSSA, VCAM1, VMO1, VPS37B, VWA5B2, WBP1, WDCP, WDR27, WDR90, WFDC3, WFIKKN1, XIRP1, YJEFN3, YJU2B, YWHAB, ZBTB7B, ZDHHC8, ZFYVE27, ZFYVE28, ZGPAT, ZMIZ2, ZNF148, ZNF316, ZNF324B, ZNF335, ZNF488, ZNF513, ZNF517, ZNF628, ZNF692, ZNF785, ZNF804A, ZNF862, ZNF888

Column: Table_4.xls-CD_resp_after_vs_before-ensembl
Caption: tissue destructive signature was observed in CD patients with remission to VDZ therapy (Table **S4**)  CD Remitter Genes before and after VDZ  Click here for additional data file
Genes (180): ABRACL, ACAN, ACHE, ACTA1, ADAT3, ADGRD1, AK5, ANKRD29, AREG, ARL6IP5, ASF1A, B3GALNT1, B4GALNT4, BEX5, BSN, C18orf32, C2CD4A, CADM2, CAT, CCDC13, CCN1, CD69, CEBPE, CENPA, CETN3, CHI3L1, CHI3L2, CIAO2A, CLDN23, CNPY4, CPLX2, CROT, CTHRC1, CXCL13, DOC2A, DOCK6, DOT1L, ECEL1, EDN2, EFHC2, EME2, EPHA2, F13A1, FBRS, FBXO8, FCRL4, FIBIN, FREM2, GET4, GLT8D2, GM2A, GPX8, GREM2, HAND2, HBEGF, HILPDA, HLA-G, HMGN4, HNMT, HOXD13, HSD3B2, HTR3E, IFIT2, IGLON5, IGSF21, IRS2, ITM2A, JAG2, JCHAIN, KCNS2, KLHL29, KLRB1, KRT5, LBP, LENG8, LILRA4, LILRB5, LMO4, LRCH4, LRRN3, M1AP, MAFF, MAFK, MAP3K10, MAP3K11, MAP3K6, MAPK15, MAPK7, MC1R, MCRIP1, MED16, MICALL2, MIDN, MMADHC, MMD, MNMIP1, MTNR1A, MUC5B, MYADML2, MYH7, MZF1, NELL1, NOCT, NPIPB15, NPW, NR4A1, NR4A2, NRBP2, NT5DC4, NUMBL, NUP37, NWD2, PHLDA2, PIRT, PKIA, PLEC, PLEKHG5, PLGRKT, PLS3, PM20D1, POLR2M, POPDC1, PPP6R1, PRSS22, PTPRT, RAPH1, RASGEF1C, RBIS, RBM43, RPS27L, S100Z, SEMA4B, SENP3, SEPTIN12, SGSM2, SH2D1A, SIK1, SLC66A3, SLC6A17, SMIM30, SMOC2, SNAPC4, SNRPE, SOX10, SPNS2, SPRR1B, SPRY4, SRXN1, ST3GAL3, STAB1, STMP1, SVBP, SYPL1, SZT2, TAF1C, TDO2, TGFB2, TICAM1, TMEM14A, TMEM14C, TMEM200C, TMEM60, TMEM63C, TMSB15A, TMSB4X, TNFRSF25, TNFSF11, TNFSF13B, TRIM15, TRIM40, TSC22D2, WDR27, XCL1, ZCCHC18, ZFP1, ZFYVE27, ZNF316, ZNF335, ZNF385B, ZNF513

Column: Table_4.xls-CD_resp_after_vs_before-hgnc_symbol
Caption: tissue destructive signature was observed in CD patients with remission to VDZ therapy (Table **S4**)  CD Remitter Genes before and after VDZ  Click here for additional data file
Genes (183): ABRACL, ACAN, ACHE, ACTA1, ADAT3, ADGRD1, AK5, ANKRD29, AREG, ARL6IP5, ASF1A, B3GALNT1, B4GALNT4, BEX5, BSN, C18orf32, C2CD4A, CADM2, CAT, CCDC13, CCN1, CD69, CEBPE, CENPA, CETN3, CHI3L1, CHI3L2, CIAO2A, CLDN23, CNPY4, CPLX2, CROT, CTHRC1, CXCL13, DOC2A, DOCK6, DOT1L, ECEL1, EDN2, EFHC2, EME2, EPHA2, F13A1, FBRS, FBXO8, FCRL4, FIBIN, FREM2, GET4, GLT8D2, GM2A, GPX8, GREM2, HAND2, HBEGF, HILPDA, HLA-G, HMGN4, HNMT, HOXD13, HSD3B2, HTR3E, IFIT2, IGLON5, IGSF21, IRS2, ITM2A, JAG2, JCHAIN, KCNS2, KLHL29, KLRB1, KRT5, LBP, LENG8, LILRA3, LILRA4, LILRB5, LMO4, LRCH4, LRRN3, M1AP, MAFF, MAFK, MAP3K10, MAP3K11, MAP3K6, MAPK15, MAPK7, MC1R, MCRIP1, MED16, MICALL2, MIDN, MMADHC, MMD, MNMIP1, MTNR1A, MUC5B, MYADML2, MYH7, MZF1, NELL1, NOCT, NPIPB15, NPW, NR4A1, NR4A2, NRBP2, NT5DC4, NUMBL, NUP37, NWD2, PHLDA2, PIRT, PKIA, PLEC, PLEKHG5, PLGRKT, PLS3, PM20D1, POLR2M, POPDC1, PPP6R1, PRICKLE4, PRSS22, PTPRT, RAPH1, RASGEF1C, RBIS, RBM43, RPS27L, S100Z, SEMA4B, SENP3, SEPTIN12, SGSM2, SH2D1A, SIK1, SLC66A3, SLC6A17, SMIM30, SMOC2, SNAPC4, SNRPE, SOX10, SPNS2, SPRR1B, SPRY4, SRCIN1, SRXN1, ST3GAL3, STAB1, STMP1, SVBP, SYPL1, SZT2, TAF1C, TDO2, TGFB2, TICAM1, TMEM14A, TMEM14C, TMEM200C, TMEM60, TMEM63C, TMSB15A, TMSB4X, TNFRSF25, TNFSF11, TNFSF13B, TRIM15, TRIM40, TSC22D2, WDR27, XCL1, ZCCHC18, ZFP1, ZFYVE27, ZNF316, ZNF335, ZNF385B, ZNF513

Column: Table_5.xls-UC_after_vs_before-ensembl
Caption: an increased expression and 268 genes showing a decreased expression upon VZD therapy (Table **S5**)  UC Genes before and after VDZ  Click here for additional data file
Genes (382): ABCA10, ABCB11, ABI3BP, ACAN, ACKR1, ACKR3, ACTA1, ACTN3, ACTR3C, ADAMTS5, ADAMTS7, ADAT3, ADGRL4, AFAP1L1, AIF1L, AKAP19, AMY2B, ANKRD65, APCDD1L, APLNR, APOB, APOM, AQP1, AQP11, ARHGAP28, ARHGAP29, ARMH4, ARSI, ATF3, ATP6V0C, AVIL, AVPR1A, BATF2, BBS1, BEND6, BMP3, BMP7, BNIP5, BTNL3, C14orf132, C1QTNF1, C7, CACHD1, CACNA2D1, CADM4, CALCRL, CAPN3, CASQ2, CATSPER3, CATSPERB, CAV1, CAV2, CAVIN1, CAVIN2, CBS, CCDC17, CCL26, CD109, CD207, CD248, CD34, CD93, CDC42BPG, CDH13, CDH5, CDH6, CDK2AP1, CDK3, CDKN2B, CEACAM3, CEP295NL, CETP, CFAP221, CHMP4A, CILP, CIPC, CITED2, CLDN11, CLDN5, CLEC14A, CLEC3B, CLIC2, CNTFR, COL11A1, COL14A1, COL15A1, COL1A1, COL1A2, COL21A1, COL3A1, COL5A1, COMP, COX7A1, COXFA4L2, CP, CPB1, CRABP2, CRIP1, CRIP2, CRX, CST6, CTTNBP2, CXCL12, CXCL14, CYBRD1, CYP1B1, CYSRT1, CYTL1, CYYR1, DAO, DCK, DCN, DEFA5, DEFA6, DIPK1B, DIPK2B, DLC1, DNASE1L2, DNER, DNHD1, DUSP1, EBF3, ECM2, ECRG4, EDDM13, EDNRB, EFNA1, EHD2, EIF3CL, EMCN, EML1, ERG, ERICH6B, ESAM, EVX2, EYA1, F10, F2RL3, FAM124A, FAM162B, FAM163A, FAM184B, FAT4, FBLN2, FBN1, FERMT2, FILIP1, FKBP10, FN1, FOS, FOXS1, FRMD6, FST, FUT1, FZD4, GASK1B, GCNT2, GDF6, GIPR, GJA4, GJC1, GLI3, GNG11, GOLGA8A, GOLGA8H, GPM6B, GPR135, GPR176, GPR83, GPX8, GRAMD1C, GTF2IRD2, GUCA2A, GUCY1A2, HES4, HES5, HOXD10, HOXD12, HOXD13, HOXD9, HTRA1, HYPK, IGF2, IGFBP6, IGSF9, IL17RE, IL33, IL34, INCA1, ISLR2, ITGBL1, ITIH5, ITLN1, JAG2, JAM2, JCAD, JUN, KCNK7, KDR, KHDC4, KIFC2, KL, KLK11, KRT15, LAMA2, LAMA4, LAMB1, LCMT2, LGALS1, LHX4, LHX6, LINGO1, LOC124900467, LOX, LRCH2, LRRC15, LRRC17, LTBP2, LUM, LYNX1, LYSMD2, LYVE1, MAP1A, MAP1B, MAPK15, MCTP1, MEOX2, MFAP3L, MFAP5, MFGE8, MMRN1, MMRN2, MROH7, MRPL53, MTHFSD, MTMR8, MUC17, MZF1, NALF1, NDRG4, NEFM, NID1, NID2, NKAIN3, NKD2, NMU, NOTCH3, NPIPB12, NPIPB4, NPIPB5, NPR1, NTAQ1, NTS, NUAK1, NUAK2, NUDT11, NUPR2, NWD2, OLFML1, OLFML3, ONECUT2, PALMD, PCDH12, PCDH17, PCDHGB7, PCOLCE2, PDE10A, PDE5A, PDE9A, PDXP, PENK, PGC, PHF24, PHLDB3, PHLPP2, PHYKPL, PIEZO2, PILRB, PLVAP, POSTN, PPP1R14A, PPP1R15A, PPY, PREX2, PROCR, PRODH, PROM1, PRR15L, PRSS21, PRSS36, PSCA, PYGO1, PZP, RAB23, RAB3C, RABEP2, RAMP2, RAMP3, RAPSN, RASIP1, REG1A, REG3A, REM1, RHOJ, RIPK4, RNF181, ROBO2, ROBO4, RSRP1, S100A4, S100A7, S1PR1, SCNN1B, SCNN1G, SELP, SERPINA9, SFR1, SFRP1, SLC17A4, SLC1A2, SLC23A3, SLC5A2, SLC6A8, SLFNL1, SMIM10L2B, SNAI2, SNCG, SNX32, SOX17, SOX18, SPARC, SPARCL1, SPINK1, SPINK4, SRRM5, STMN2, STYXL2, SYT1, TAF9B, TEK, TEX11, TFAP2A, TFF2, TGFBR2, THBD, TIE1, TIMP3, TLL1, TM4SF4, TMEM145, TMEM14A, TMIGD1, TNFAIP3, TNFRSF19, TNNC1, TRIM52, TRPV3, TSPAN18, TSPYL5, TTC14, TTC21A, TUB, TUBA1A, TUBB6, UGT1A4, UGT1A7, ULK3, VAT1, VEGFC, VIM, VLDLR, VPS9D1, VSTM4, VWF, WDR27, WDR97, WSCD1, XDH, XKR4, YJEFN3, ZFP36, ZNF521

Column: Table_5.xls-UC_after_vs_before-hgnc_symbol
Caption: an increased expression and 268 genes showing a decreased expression upon VZD therapy (Table **S5**)  UC Genes before and after VDZ  Click here for additional data file
Genes (381): ABCA10, ABCB11, ABI3BP, ACAN, ACKR1, ACKR3, ACTA1, ACTN3, ACTR3C, ADAMTS5, ADAMTS7, ADAT3, ADGRL4, AFAP1L1, AIF1L, AKAP19, AMY2B, ANKRD65, APCDD1L, APLNR, APOB, APOM, AQP1, AQP11, ARHGAP28, ARHGAP29, ARMH4, ARSI, ATF3, ATP6V0C, AVIL, AVPR1A, BATF2, BBS1, BEND6, BMP3, BMP7, BNIP5, BTNL3, C14orf132, C1QTNF1, C7, CACHD1, CACNA2D1, CADM4, CALCRL, CAPN3, CASQ2, CATSPER3, CATSPERB, CAV1, CAV2, CAVIN1, CAVIN2, CBS, CCDC17, CCL26, CD109, CD207, CD248, CD34, CD93, CDC42BPG, CDH13, CDH5, CDH6, CDK2AP1, CDK3, CDKN2B, CEACAM3, CETP, CHMP4A, CILP, CIPC, CITED2, CLDN11, CLDN5, CLEC14A, CLEC3B, CLIC2, CNTFR, COL11A1, COL14A1, COL15A1, COL1A1, COL1A2, COL21A1, COL3A1, COL5A1, COMP, COX7A1, COXFA4L2, CP, CPB1, CRABP2, CRIP1, CRIP2, CRX, CST6, CTTNBP2, CXCL12, CXCL14, CYBRD1, CYP1B1, CYSRT1, CYTL1, CYYR1, DAO, DCK, DCN, DEFA5, DEFA6, DIPK1B, DIPK2B, DLC1, DNASE1L2, DNER, DNHD1, DUSP1, DUSP14, EBF3, ECM2, ECRG4, EDNRB, EFNA1, EHD2, EIF3CL, EMCN, EML1, ERG, ERICH6B, ESAM, EVX2, EYA1, F10, F2RL3, FAM124A, FAM162B, FAM163A, FAM184B, FAT4, FBLN2, FBN1, FERMT2, FILIP1, FKBP10, FN1, FOS, FOXS1, FRMD6, FST, FUT1, FZD4, GASK1B, GCNT2, GDF6, GIPR, GJA4, GJC1, GLI3, GNG11, GOLGA8A, GOLGA8H, GPIHBP1, GPM6B, GPR135, GPR176, GPR83, GPX8, GRAMD1C, GTF2IRD2, GUCA2A, GUCY1A2, HES4, HES5, HNRNPU, HOXD10, HOXD12, HOXD13, HOXD9, HTRA1, HYPK, IGF2, IGFBP6, IGSF9, IL17RE, IL33, IL34, INCA1, ISLR2, ITGBL1, ITIH5, ITLN1, JAG2, JAM2, JCAD, JUN, KCNK7, KDR, KHDC4, KIFC2, KL, KLK11, KMT2B, KRT15, LAMA2, LAMA4, LAMB1, LCMT2, LGALS1, LHX4, LHX6, LINGO1, LOX, LRCH2, LRRC15, LRRC17, LTBP2, LUM, LYNX1, LYPD8, LYSMD2, LYVE1, MAP1A, MAP1B, MAPK15, MCTP1, MEOX2, MFAP3L, MFAP5, MFGE8, MMRN1, MMRN2, MROH7, MRPL53, MTHFSD, MTMR8, MUC17, MZF1, NALF1, NDRG4, NEFM, NID1, NID2, NKAIN3, NKD2, NMU, NOTCH3, NPIPB4, NPIPB5, NPR1, NTAQ1, NTS, NUAK1, NUAK2, NUDT11, NUPR2, NWD2, OLFML1, OLFML3, ONECUT2, PALMD, PCDH12, PCDH17, PCDHGB7, PCOLCE2, PDE10A, PDE5A, PDE9A, PDXP, PENK, PGC, PHLDB3, PHLPP2, PHYKPL, PIEZO2, PILRB, PLVAP, PMS2, POSTN, PPP1R14A, PPP1R15A, PPY, PREX2, PROCR, PRODH, PROM1, PRR15L, PRSS21, PRSS36, PSCA, PYGO1, PZP, RAB23, RAB3C, RABEP2, RAMP2, RAMP3, RAPSN, RASIP1, REG1A, REG3A, REM1, RHOJ, RIPK4, RNF181, ROBO2, ROBO4, RSRP1, S100A4, S100A7, S1PR1, SCNN1B, SCNN1G, SELP, SERPINA9, SFR1, SFRP1, SLC17A4, SLC1A2, SLC23A3, SLC5A2, SLC6A8, SLFNL1, SNAI2, SNCG, SNX32, SOX17, SOX18, SPARC, SPARCL1, SPINK1, SPINK4, SRRM5, STMN2, SYT1, TAF9B, TBC1D3F, TEK, TEX11, TFAP2A, TFF2, TGFBR2, THBD, TIE1, TIMP3, TLL1, TM4SF4, TMEM145, TMEM14A, TMIGD1, TNFAIP3, TNFRSF19, TNNC1, TRIM52, TRPV3, TSPAN18, TSPYL5, TTC14, TTC21A, TUB, TUBA1A, TUBB6, UGT1A4, UGT1A7, ULK3, VAT1, VEGFC, VIM, VLDLR, VPS9D1, VSTM4, VWF, WDR27, WDR97, WSCD1, XDH, XKR4, YJEFN3, ZFP36, ZNF521

Column: Table_7.xls-UC_nonresp_after_vs_before-ensembl
Caption: which has previously been shown to be essential for T cell-mediated colitis (39) (Table **S7**)  UC Non-Remitter Genes before and after VDZ  Click here for additional data file
Genes (594): ABCA10, ABCA12, ABCA5, ABCA8, ABCC6, ABCG2, ABCG5, ABI3BP, ACAN, ACBD6, ACE2, ACHE, ACSM3, ACTA1, ACTR3C, ADAM12, ADAMTS12, ADAMTS2, ADAMTS5, ADAMTSL5, ADGRF1, ADGRF5, ADGRL4, ADGRV1, ADRA2C, AIRE, AKR1B10, AKR1C1, AKR1C2, ALDH1A3, ALDH1L1, ALDH5A1, ALDOB, AMER3, ANGPTL4, ANKRD37, ANKRD45, ANKRD65, ANO1, ANXA1, APCDD1L, APLNR, APOBEC1, APOBR, AQP1, AQP5, ARHGAP28, ARHGAP29, ART3, ARX, ASPN, ATF3, ATP13A4, AVIL, B3GNT7, B4GALT1, BBC3, BBS1, BCL2L10, BDKRB2, BGN, BIRC3, BMP3, BMP4, BST1, C4BPA, C8G, CACNA1D, CACNA2D2, CALCRL, CAPG, CAPS2, CASR, CAV1, CAV2, CAVIN1, CBLN2, CBR1, CCDC17, CCDC180, CCDC196, CCDC74B, CCL20, CCL26, CCN4, CCN6, CD109, CD207, CD248, CD34, CD44, CD55, CD59, CD93, CDC20, CDH13, CDH22, CDH3, CDH5, CDHR1, CDHR2, CDK3, CDNF, CDRT4, CEACAM3, CEACAM5, CEACAM6, CEL, CELF3, CERCAM, CFAP161, CFAP410, CFHR1, CFI, CHGA, CHGB, CHI3L1, CHI3L2, CHN1, CHRDL2, CIDEC, CILP, CKM, CLDN1, CLDN11, CLDN18, CLDN2, CLDN8, CLEC4E, CNNM2, CNTFR, COL11A1, COL12A1, COL14A1, COL15A1, COL17A1, COL1A1, COL1A2, COL21A1, COL3A1, COL4A2, COL4A5, COL5A1, COL5A2, COL6A1, COL6A2, COL6A3, COL6A5, COL8A1, COMP, COX7A1, COXFA4L2, CPA6, CPS1, CPXM1, CRABP2, CRIP1, CRIP2, CRYBA2, CSAD, CSF3, CSRP2, CST6, CTHRC1, CTSE, CTSK, CXCL10, CXCL11, CXCL14, CXCL9, CYP1B1, CYP24A1, CYTL1, DACT2, DCC, DCN, DEFB4A, DHRS9, DLC1, DLL1, DMRT2, DNAH3, DNER, DPEP1, DSG3, DUOX2, DUOXA2, DUSP1, DUSP6, EBF3, ECM1, ECRG4, ECSCR, EDAR, EFNA1, EGFLAM, EGR1, EHD2, EIF4A1, ELN, EMCN, EML1, EMX1, EPHB1, EPN3, ERICH5, ERRFI1, EYS, F2RL2, F3, FABP6, FAM184B, FAM3B, FAP, FAT3, FBLL1, FBLN2, FBN1, FEV, FGF10, FKBP10, FN1, FOS, FOSB, FOSL1, FOXN1, FREM2, FYB2, FZD10, GABRA2, GAL3ST1, GALNT6, GAS6, GCNT2, GDF6, GFPT2, GGT1, GGT7, GJA1, GJA4, GJC1, GKAP1, GNG11, GNG13, GPR135, GPR143, GPR15, GPR15LG, GPR37L1, GPRC5A, GPX8, GRIN2D, GZMB, H2BC26, HAS3, HEG1, HOPX, HOXA6, HPGD, HS3ST1, HSPG2, HTR1D, HTR4, HTRA1, HTRA3, HYPK, IER2, IGF2BP3, IGFBP6, IL13RA2, IL17REL, IL1A, IL1R2, IL23A, IL33, IL33R, INHBA, INSM1, IRX2, ISG20, ISLR, ISY1, ITGA11, ITGA5, ITGBL1, ITIH5, JAG2, JUN, JUNB, KCNIP2, KCNJ12, KDR, KIAA1549L, KIF12, KIF19, KIF1A, KLF15, KLK11, KLK12, KLK4, KLK6, KLRF1, KRT17, KRT7, KYNU, LAIR2, LAMB2, LCN12, LCN2, LGALS1, LHX4, LMTK3, LOC124900467, LOX, LOXL2, LPL, LRRC10B, LRRC15, LRRC17, LRRC8E, LRRN2, LSAMP, LTBP2, LUM, LY6D, LY6K, LYZ, MADCAM1, MAP1A, MAP2K6, MAP9, MB, ME1, MEOX1, MFAP2, MFAP5, MFGE8, MGP, MMP1, MMP2, MMP3, MMP7, MMRN1, MMRN2, MNX1, MRC2, MSLN, MSX2, MT3, MTCL1, MUC17, MUC5AC, MUC5B, MYEF2, MYH7, MYH7B, MYOM2, MYRFL, NDNF, NDST3, NFE2L3, NMU, NMUR2, NPAS4, NPB, NPIPB5, NQO1, NR1D1, NR4A1, NR4A2, NRXN2, NSUN7, NTM, NTS, NUPR2, OASL, OGN, OIT3, ONECUT2, OTUB2, P3H2, PALM, PALMD, PAM, PAMR1, PAPPA, PAX4, PCSK1N, PDE10A, PDE6A, PDPN, PDXP, PENK, PERP, PF4V1, PHLDA1, PI3, PIEZO2, PIM1, PIR, PLA1A, PLA2G2D, PLA2G2F, PLA2G4E, PLAAT2, PLAAT3, PLAAT4, PLAC8, PLB1, PLCB1, PLIN2, PLPP1, PLSCR2, POSTN, PPARGC1A, PPFIA3, PPP1R15A, PPY, PRDX1, PRG4, PROCR, PROM2, PRPH, PRR29, PRRG3, PRSS23, PRSS35, PSCA, PSMD1, PTAFR, PTGDS, PTGIS, PTPRN, PTPRO, PYY, PZP, QTRT1, RAB23, RAMP2, RAMP3, RAPSN, RASD1, RASL11B, RBBP8NL, RBP2, RBP4, RD3, REG4, REM1, RGS5, RHOF, RHOJ, RHOV, RHPN2, RIMS2, RND1, ROBO2, RPL10L, RPP40, S100A12, S100A3, S100A4, S100A6, SAA1, SAA2, SAMD15, SCGB3A1, SCN9A, SCNN1B, SCRG1, SDC2, SDR16C5, SEC14L2, SELE, SELP, SERPINB4, SERPINB5, SERPINB6, SERPINB7, SERPINB8, SFR1, SFRP1, SFTPA2, SFXN3, SH2D1B, SH2D6, SHISAL1, SHROOM2, SIK1, SIRPD, SLC13A2, SLC16A4, SLC22A4, SLC23A1, SLC23A3, SLC26A2, SLC26A7, SLC2A1, SLC2A11, SLC39A2, SLC39A5, SLC4A11, SLC60A1, SLC6A19, SLC6A20, SLC6A6, SLC7A11, SLC7A9, SLCO1B3, SLCO2A1, SLFNL1, SMIM32, SNCAIP, SNCG, SNX32, SORCS2, SOX17, SOX18, SPARC, SPHK1, SPINK1, SPINK4, SPINK5, SPIRE1, SPON2, SPP1, SPTLC3, SRPX2, SST, SSTR2, ST18, ST3GAL4, ST6GAL2, ST8SIA5, STC2, STMN2, STRA6, STYXL2, TAC1, TCN1, TDO2, TEK, TFAP2A, TFF1, TFF2, TFPI2, TGFBI, THBD, THBS2, THY1, TIE1, TIMP3, TLX1, TM4SF1, TM4SF18, TM4SF20, TM4SF4, TM6SF2, TMEM158, TMEM63C, TMEM72, TNC, TNFAIP3, TNFRSF19, TNFRSF21, TNS4, TPSD1, TRIP13, TRPM6, TRPV1, TSLP, TSPAN18, TSPAN2, TSPAN8, TTC21B, TUBB, TUBB2A, TUBB6, UBAP1L, UCN3, UGT1A4, VAT1, VAT1L, VEGFC, VIM, VNN1, VSIG1, VWA5B2, VWF, WDR27, WFDC2, ZNF469, ZNF525, ZNF780B
